Paper: PMC12634532
Gene lists read by software from the paper's tables and supplementary files (Rummagene). Names were converted to human gene symbols, whatever the organism studied; row order is not kept.

Column: Supplementary_file_1.docx-2-Gene_name
Genes (5): FDFT1 FDPS LIAS MVD SERPINA3
